Gene lists read by software from the paper's tables and supplementary files (Rummagene). Names were converted to human gene symbols, whatever the organism studied; row order is not kept.

Genes (49): CALCR CALM1 CALM2 CASP4 CCN1 CCN2 CD59 CGA CIRBP CSNK1E CXCR4 DNAJB6 DUSP1 ELK1 FLT1 FMO2 FOS FOSL2 FZD5 GPX3 GTPBP1 HIRA HMGB3 HSPA1A HSPA1L HSPA6 INSL4 ITGAV KLF6 LEP LYN MAOA MAP3K5 NDRG1 NFIL3 NFKBIA PGF PLAT RAB26 S100A8 SERPINB2 SLC6A8 SOD1 SPP1 TAF1 THBS1 THBS4 VWF ZNF614
Column: v2.xml-Table_2-Unnamed_0

Paper: PMC1988867
